Gene lists read by software from the paper's tables and supplementary files (Rummagene). Names were converted to human gene symbols, whatever the organism studied; row order is not kept.

Genes (57): ABHD8, AK7, APOA1, AQP11, B3GNT5, BCLAF3, BMP2, C4BPB, CA12, CA4, CDH2, CDKN1A, CHKA, CLDN4, COL18A1, COL4A2, DPP4, EPB41L3, FBRSL1, FN1, FRMD4A, GATA3, HAPLN1, HNF4A, KHDC3L, LENG1, LGALS2, LRWD1, MACO1, MORC2, NANOG, NAXE, NID2, NIM1K, ODAM, PDGFRA, POU5F1, PPP1R13L, PTGES, RSPO3, RXRA, SLC35D4, SLC38A1, SLC7A2, SLC7A4, SMLR1, STEAP3, STXBP4, TFAP2A, TMEM62, TP63, TPD52L1, TRDMT1, TTC7B, VGLL1, VGLL4, WDR24
Column: peerj-07-6970-s003.xlsx-Blastocyst-predicted_marker
Caption: for Immune and 4.68 × 10−261 for Tissues. We provide MGFR’s predicted markers in **File S2**  Markers predicted by MGFR for the Blastocyst, Immune and Tissues datasets  Click here for additional data file

Genes (45): ARL4C, BMP6, CAMK2D, CDX2, CLDN10, COL18A1, COL4A1, CRIPTO, CTSE, DAB2, DPPA5, EFNA1, ETV4, FHL2, FOXA2, FOXD3, FRZB, GATA2, GATA3, GATA6, GDF3, GNA13, HIP1, HMGCS1, IL6R, KRT18, KRT8, LEFTY1, MAP2K6, NANOG, NODAL, PDGFRA, PIK3R1, PLAC8, POU5F1, PPARG, PRDM14, RSPO3, SOX2, SPZ1, TEAD3, TIPIN, TM6SF2, ZIC3, ZSCAN10
Column: peerj-07-6970-s002.xlsx-Blastocyst-marker
Caption: lymph node, prostate, spleen, and testis. We provide these gold-standard lists of markers in **File S1**  Gold-standard lists of markers for three of the considered datasets: Blastocyst, Immune and Tissues  Click here for additional data file

Genes (70): ADAM10, ANPEP, C5AR1, CCR10, CCR3, CCR4, CCR5, CCR6, CCR7, CCR8, CD14, CD163, CD22, CD244, CD28, CD33, CD4, CD40, CD40LG, CD79A, CD79B, CD84, CD8A, CD93, CEACAM8, CR2, CSF1R, CSF3R, CXCR1, CXCR2, CXCR3, CXCR5, FCER2, FCGR1A, FCGR2A, FCGR3A, FUT4, GNLY, GZMB, HAVCR1, HAVCR2, ICOS, IFNGR1, IL18R1, IL6R, ITGAM, ITGAX, JAML, KIR2DL1, KIR3DL1, KLRB1, KLRD1, KLRK1, LRP1, LTBR, MME, MS4A1, MSR1, NCAM1, PAX5, PDCD1, PRF1, PTGDR2, PTPRC, PVR, SELL, SLAMF1, TLR2, TNFRSF13B, TNFSF4
Column: peerj-07-6970-s002.xlsx-Immune-marker

Genes (2341): A1BG, A1CF, A2M, A4GALT, AADAC, ABAT, ABCA10, ABCA9, ABCC1, ABCC2, ABCC4, ABCC6, ABHD1, ABHD2, ABI3, ABI3BP, ACADSB, ACE2, ACMSD, ACP3, ACRBP, ACRV1, ACSBG2, ACSL6, ACSM1, ACSM2A, ACSM2B, ACSM5, ACSS3, ACTC1, ACTG2, ACTL7A, ACTL7B, ACTL9, ACTN2, ACTRT2, ACY3, ADAD1, ADAM11, ADAM18, ADAM2, ADAM28, ADAM29, ADAM32, ADAM8, ADAMTS14, ADAMTS15, ADAMTS18, ADAMTS5, ADAMTS7, ADAMTS8, ADCY10, ADCY8, ADCYAP1R1, ADGRB1, ADGRB3, ADGRE2, ADGRF1, ADGRF3, ADGRG2, ADGRG5, ADH1A, ADH1B, ADH1C, ADH4, ADH6, ADH7, ADORA2A, ADORA3, ADPRH, ADRA1A, AFM, AFP, AGBL2, AGER, AGMAT, AGR3, AGT, AGTR1, AGXT, AGXT2, AHSG, AHSP, AICDA, AIF1, AIF1L, AIM2, AJUBA, AK4, AKAP14, AKAP3, AKAP4, AKNA, AKR1B10, AKR1C1, AKR1C2, AKR1C3, AKR1C4, AKR1D1, ALAS2, ALB, ALDH1A2, ALDH5A1, ALDH6A1, ALDH8A1, ALDOB, ALKBH7, ALLC, ALOX15B, ALOX5, ALPK2, AMACR, AMBP, AMDHD1, AMER2, AMN, ANAPC2, ANG, ANGPT1, ANGPTL1, ANGPTL3, ANGPTL8, ANK1, ANKMY2, ANKRD1, ANKRD18A, ANKRD44, ANKRD45, ANKRD55, ANKRD7, ANO4, ANO7, ANOS1, ANXA3, ANXA6, AOX1, APBB1IP, APC2, APCS, APH1B, APLNR, APOA1, APOA2, APOB, APOBEC3F, APOBEC3G, APOBEC4, APOC1, APOC3, APOC4, APOH, APOM, AQP2, AQP3, AQP4, AQP9, AR, ARB2A, AREG, ARG1, ARHGAP15, ARHGAP24, ARHGAP27, ARHGAP28, ARHGAP30, ARHGAP45, ARHGAP6, ARHGDIB, ARHGEF38, ARL6, ARL9, ARMC12, ARMC3, ARMH4, ARSF, ARSL, ART3, AS3MT, ASB16, ASB4, ASCL1, ASGR1, ASGR2, ASIC3, ASIC4, ASPA, ASPM, ATAT1, ATCAY, ATF7IP2, ATG4C, ATP23, ATP2A3, ATP5F1C, ATP5MG, ATP5PF, ATP6V0A2, ATP6V0A4, ATP6V0D2, ATP6V1E2, ATP6V1G3, ATP8A2, ATP8B3, AVPR1A, AXDND1, AZGP1, BAALC, BAAT, BACH2, BANF2, BANK1, BBOX1, BBS5, BCAN, BCAS2, BCAS4, BCAT1, BCL11A, BCL2A1, BCL2L12, BCL2L14, BCO2, BET1, BGN, BHMT, BHMT2, BICRA, BICRAL, BIK, BIRC3, BIVM, BKGD, BLK, BLM, BLNK, BMPR1B, BNC1, BOLA3, BOLL, BORCS8-MEF2B, BPIFA1, BRCA2, BRDT, BRI3, BRINP2, BRINP3, BTC, BTK, BTNL9, BUB1, C10orf62, C11orf58, C11orf71, C11orf87, C12orf42, C12orf57, C18orf54, C1D, C1QA, C1QB, C1QC, C1QTNF9B, C1orf105, C1orf116, C1orf54, C1orf87, C20orf141, C20orf144, C22orf23, C3, C3orf22, C3orf38, C4A, C4B, C4BPA, C4BPB, C4orf17, C4orf33, C4orf36, C5, C6, C6orf118, C8A, C8B, C8G, C8orf34, C8orf48, C9, C9orf43, C9orf50, CA3, CABS1, CABYR, CACNA1I, CACNA2D4, CACNG2, CACNG3, CAD, CADM3, CADPS2, CALB1, CALD1, CALR3, CAMK2A, CAMK2N2, CAMKV, CAPN11, CAPSL, CAPZA3, CARD10, CARD11, CARD8, CARF, CASP5, CASQ2, CASR, CAT, CATSPERE, CATSPERG, CATSPERT, CBLN2, CBX1, CC2D2B, CCDC110, CCDC124, CCDC136, CCDC170, CCDC178, CCDC191, CCDC198, CCDC28B, CCDC38, CCDC42, CCDC54, CCDC62, CCDC63, CCDC69, CCDC7, CCDC74B, CCDC87, CCER1, CCIN, CCL18, CCL19, CCL21, CCL27, CCL4, CCN2, CCNA1, CCND3, CCNY, CCSER1, CCT6B, CD164L2, CD177, CD180, CD19, CD22, CD27, CD300LG, CD302, CD34, CD36, CD37, CD38, CD3E, CD40, CD48, CD5, CD53, CD5L, CD69, CD7, CD70, CD72, CD74, CD79A, CD79B, CD83, CDH16, CDH2, CDH6, CDHR3, CDHR5, CDK1, CDK15, CDK17, CDKL2, CDKN1C, CEBPD, CEND1, CENPE, CENPF, CENPK, CENPM, CENPU, CEP170, CEP76, CEP85L, CERS3, CES1, CETN1, CETN3, CFAP107, CFAP20DC, CFAP299, CFAP300, CFAP43, CFAP70, CFAP91, CFAP95, CFB, CFC1, CFH, CFHR1, CFHR2, CFHR3, CFP, CHCT1, CHD5, CHDH, CHMP4A, CHMP5, CHODL, CHRDL2, CHRM1, CHRNA10, CHRNA4, CHST13, CHST3, CHST6, CIBAR1, CIITA, CIMAP1D, CIMIP1, CIMIP4, CISD1, CISH, CKAP2L, CKMT2, CLC, CLCN7, CLCNKB, CLDN10, CLDN11, CLDN16, CLDN2, CLDN23, CLDN8, CLEC18A, CLEC2B, CLEC2D, CLGN, CLK4, CLNK, CLRN3, CLTRN, CLVS2, CMBL, CMPK2, CMTM2, CMTM5, CNBD2, CNDP1, CNGA1, CNIH1, CNMD, CNNM1, CNPY4, CNR2, CNTD1, CNTN2, CNTNAP4, CNTRL, COIL, COL12A1, COL1A2, COL20A1, COL21A1, COL23A1, COL25A1, COL4A4, COL8A1, COLEC10, COLEC11, COMMD6, COPZ2, COQ8B, CORO1A, COX5B, COX6C, COX7B2, COX8C, CPA3, CPA5, CPB2, CPED1, CPN1, CPNE4, CPNE5, CPNE6, CPS1, CR1, CR2, CRACR2A, CRB1, CREG2, CRIPT, CRISP2, CRLF1, CRP, CRYZ, CSF1R, CSF2, CSMD2, CSPG5, CSRP3, CST6, CST7, CST9L, CSTA, CT47A11, CTCFL, CTH, CTNND2, CTSG, CTSW, CUBN, CXCL12, CXCL13, CXCL2, CXCL5, CXCL6, CXCL8, CXCR5, CYB5A, CYBB, CYCS, CYFIP2, CYP17A1, CYP24A1, CYP27B1, CYP2A6, CYP2A7, CYP2B6, CYP2C18, CYP2C8, CYP2C9, CYP2D6, CYP2E1, CYP2J2, CYP3A4, CYP3A43, CYP3A5, CYP3A7, CYP46A1, CYP4B1, CYP4F2, CYP4F8, CYP4V2, CYP7A1, CYSLTR1, CYTH4, CYTIP, DAO, DAPP1, DAW1, DAZ1, DAZ4, DAZL, DBF4, DBH, DBT, DCC, DCDC2, DCP2, DDC, DDI1, DDR2, DDX25, DDX4, DDX43, DEDD2, DEFB1, DEFB119, DENND1C, DENND2C, DENND3, DEPDC5, DES, DEUP1, DHDDS, DHDH, DHRS2, DIAPH3, DIO1, DIPK2B, DIRAS3, DKKL1, DLK2, DMAC2, DMGDH, DMKN, DMRT1, DMRT2, DMRTB1, DNAAF1, DNAAF10, DNAAF3, DNAAF4, DNAH3, DNAH5, DNAH7, DNAH9, DNAI1, DNAI2, DNAI3, DNAI7, DNAJB13, DNAJB4, DNAJB8, DNAJC18, DNAJC19, DNAJC5B, DNASE1L3, DNASE2B, DNHD1, DNMT1, DNPH1, DOCK8, DOCK9, DOK3, DPEP3, DPP10, DPP4, DPPA4, DPT, DPY19L2, DPYS, DPYSL5, DRAXIN, DRC1, DRC11, DRC2, DRC7, DRD2, DRP2, DSG1, DTX1, DUOXA1, DUSP15, DUSP18, DUSP9, DYNLRB2, DYRK3, DZIP1, E2F5, EAF2, EBF1, EBF3, EBLN2, ECRG4, EDC3, EEF1A1, EEF1AKMT1, EEF1AKMT3, EFCAB11, EFCAB6, EGF, EGR2, EHHADH, EIF1AY, EIF2AK3, EIF3E, EIF3K, EIF3M, EIF4E, ELAVL2, ELAVL3, ELF1, ELF5, ELL3, ELN, ELSPBP1, EMB, EMCN, EMID1, EMILIN2, EMILIN3, EMX1, EMX2, ENPEP, ENPP3, ENPP6, ENTPD4, ENTPD5, EPB41L2, EPB42, EPC1, EPHA10, EPHX2, EPPIN, EPX, ERICH3, ERICH6, ERMN, ETFRF1, ETNK2, EVI2A, EVI2B, F11, F12, F13B, F2, F9, FABP1, FABP4, FAIM2, FAM110B, FAM111B, FAM120B, FAM131B, FAM133A, FAM135B, FAM151B, FAM162A, FAM163A, FAM181A, FAM181B, FAM209A, FAM217A, FAM53B, FAM78A, FAM81B, FANCD2OS, FARSB, FATE1, FBXO15, FBXO24, FBXW10B, FCAMR, FCER1A, FCER2, FCGRT, FCHO1, FCMR, FCRL1, FCRL2, FCRL3, FCRL4, FCRL5, FCRLA, FERMT3, FETUB, FEZF2, FGA, FGB, FGD6, FGF14, FGF18, FGG, FGL1, FGL2, FGR, FHL1, FHL5, FIBIN, FKBP6, FLACC1, FLRT2, FLRT3, FLT3, FMO1, FMO2, FMO3, FMO5, FN1, FNBP1, FNDC11, FNDC8, FOLH1, FOLR2, FOLR3, FOSL1, FOXA1, FOXA2, FOXC1, FOXG1, FRAT2, FREM2, FRG1, FRMPD1, FSCN3, FSTL1, FTCD, FUOM, FUT4, FUT6, FXYD2, FXYD4, FXYD7, FYB1, FZD2, FZD3, G6PC1, GAA, GAB3, GABBR2, GABRA1, GABRA4, GABRA5, GABRA6, GABRD, GABRG1, GABRR1, GAGE12F, GAGE12G, GAGE2A, GAL3ST1, GALM, GALNT14, GALNT9, GALNTL5, GALT, GAMT, GAP43, GAPDHS, GAPT, GARIN1A, GARIN1B, GARIN2, GARIN4, GARIN6, GAS1, GATM, GBA3, GC, GCSAM, GCSH, GDAP1L1, GDF10, GDPD2, GEMIN2, GEN1, GFAP, GFI1, GFI1B, GGA2, GGN, GGT6, GH1, GIPC2, GK2, GKAP1, GLB1L, GLDC, GLIPR1L2, GLP2R, GLRA3, GLT8D2, GLYAT, GLYATL1, GNA15, GNG7, GNMT, GNPDA2, GOLGA6L9, GORAB, GPAT3, GPATCH8, GPC2, GPC4, GPIHBP1, GPM6A, GPM6B, GPR135, GPR153, GPR17, GPR179, GPR183, GPR26, GPR37L1, GPR4, GPR83, GPR84, GPSM3, GPT, GRAP, GRB14, GREM1, GRHL2, GRIA1, GRIN1, GRIN2A, GRK4, GRK5, GRM2, GRM3, GRM5, GRP, GRTP1, GSPT2, GSTA1, GSTA2, GSX2, GTF2H3, GTSF1, GTSF1L, GYPA, GYPB, GYS2, GZF1, GZMA, H1-10, H1-7, H2AZ1, H4C3, H4C8, HABP2, HACD4, HAL, HAO1, HAO2, HAPLN2, HAS2, HASPIN, HAVCR1, HBA1, HBA2, HBB, HBE1, HBG1, HBG2, HBM, HBZ, HCFC2, HCLS1, HCN3, HCRTR1, HDAC9, HDGFL1, HDIP1, HEBP2, HECW1, HELLS, HEMGN, HEPACAM, HGD, HHAT, HIBCH, HIGD1A, HIPK4, HJV, HLA-C, HLA-DOA, HLA-DOB, HLA-DPA1, HLA-DPB1, HLA-DQA2, HLA-DQB1, HLA-DRA, HLA-DRB1, HLA-DRB3, HLA-DRB4, HLA-DRB5, HLA-E, HLA-F, HMGCS2, HMGN5, HMOX1, HMX1, HNF1B, HNF4A, HNF4G, HNMT, HNRNPA1L2, HOGA1, HORMAD1, HORMAD2, HOXA13, HOXA3, HOXA9, HOXB13, HOXB8, HOXC13, HOXC4, HOXC5, HOXC6, HOXD1, HOXD10, HOXD3, HOXD4, HOXD8, HOXD9, HP, HPCAL4, HPD, HPN, HPR, HPS3, HPX, HRG, HSD17B14, HSD17B3, HSD17B6, HSDL1, HSDL2, HSF2BP, HSFX1, HSFY1, HSH2D, HSPA12B, HSPA2, HSPB2, HSPB3, HSPB7, HSPB9, HTR2C, HTR3A, HTRA3, HUNK, HVCN1, ICAM3, ICAM5, IDO2, IFIT5, IFITM1, IFT70A, IGF1, IGF2BP3, IGLL1, IGSF1, IGSF11, IGSF22, IKBKE, IKZF1, IL10RA, IL13RA2, IL16, IL18R1, IL1B, IL1RAPL1, IL1RAPL2, IL21R, IL23R, IL24, IL2RB, IL34, IMMP1L, IMMP2L, IMPA1, ING2, INHBC, INMT, INPP5B, INPP5D, INSL3, INSM1, INSM2, INTS6, IPO11, IQCH, IQCN, IQGAP3, IQUB, IRAG2, IRF1, IRF5, IRF8, IRGC, IRX5, IRX6, ISG20, ISLR2, ITGA2B, ITGA8, ITGAL, ITGAM, ITGAX, ITGB1BP2, ITGB2, ITGB3, ITGB7, ITIH1, ITIH2, ITIH3, ITIH4, ITK, ITM2A, ITPKB, ITPRID1, IYD, IZUMO2, JAK2, JAK3, JCHAIN, JPH2, KASH5, KBTBD3, KBTBD8, KCNA4, KCNAB2, KCNC2, KCND1, KCNF1, KCNJ1, KCNJ15, KCNJ16, KCNJ4, KCNJ5, KCNK12, KCNK4, KCNK5, KCNN1, KCNN3, KCNQ2, KCNS1, KCNS2, KCNT2, KCNV1, KCTD15, KCTD9, KDM4D, KDM5D, KDM8, KEL, KHK, KIF12, KIF15, KIF18A, KIF27, KIF2B, KIF9, KIRREL2, KL, KLF15, KLHDC7A, KLHDC9, KLHL10, KLHL28, KLHL32, KLHL41, KLHL6, KLK1, KLK13, KLK2, KLK3, KLK4, KLKB1, KMT2A, KNG1, KPNA5, KRT1, KRT10, KRT25, KRT26, KRT73, KRT74, KRTDAP, L3HYPDH, LAMB4, LAMP3, LAPTM5, LAT2, LBP, LCA5L, LCAT, LCK, LCP1, LDB3, LDHAL6B, LDHC, LEAP2, LECT2, LEMD1, LFNG, LGALS3BP, LGALS7, LGALS7B, LGI1, LGR6, LHX1, LIG3, LILRB1, LILRB5, LIME1, LIMS1, LIN37, LIN7A, LIPC, LMAN1L, LMO1, LMOD3, LOXHD1, LPAR3, LPAR5, LPXN, LRAT, LRG1, LRP2, LRR1, LRRC15, LRRC17, LRRC19, LRRC36, LRRC3B, LRRC70, LRRK1, LRRN4, LRRTM2, LRWD1, LSM6, LSP1, LTB, LY6H, LY75, LY86, LY9, LYL1, LYLDT1, LYN, LYPD4, LYPLA1, LYRM7, LYZL1, LYZL6, MAD2L1, MAEL, MAF, MAG, MALT1, MAML2, MAN2B1, MAP4K1, MAP6D1, MAP7D2, MARCHF1, MARCHF10, MASP2, MAT1A, MB, MBLAC2, MCEMP1, MCF2, MCHR1, MCHR2, MCTS1, MCUB, MDFIC, MDP1, MED12, MED4, MEGF10, MEGF11, MEIOB, MEIS3, MEST, METAP1, METTL21C, MEX3B, MFAP2, MFAP3L, MFAP5, MFNG, MGAM, MIA, MIB1, MICAL2, MIOS, MIOX, MIS18BP1, MLC1, MLF1, MLIP, MLLT11, MMADHC, MME, MMP9, MMRN1, MND1, MOB3A, MOBP, MOG, MORC1, MORN3, MORN5, MOV10L1, MPHOSPH10, MRC1, MRO, MROH2B, MROH8, MRPL1, MRPL36, MRPL42, MRPL52, MRPS24, MS4A1, MS4A14, MS4A3, MS4A5, MS4A8, MSANTD2, MSH4, MSMB, MSR1, MST1, MST1R, MT1G, MT1H, MT3, MTARC2, MTM1, MTTP, MUC20, MYB, MYBBP1A, MYBPC1, MYBPC3, MYC, MYCBPAP, MYCL, MYF6, MYH11, MYH3, MYH6, MYH7, MYL2, MYL3, MYL4, MYL7, MYO18B, MYO1F, MYO1G, MYO9B, MYOM1, MYOM2, MYOM3, MYORG, MYOZ2, MYPN, MYZAP, MZB1, NANP, NAP1L3, NAPSA, NAT2, NAT8, NBR1, NCAN, NCF1, NCF4, NCKAP1L, NCOA7, NDUFA2, NDUFA5, NDUFA7, NDUFB3, NDUFB4, NDUFC1, NDUFS4, NEB, NEBL, NECAB2, NEDD4, NEFH, NEIL1, NEK1, NEK10, NEK11, NEK2, NEU4, NEUROD6, NFATC1, NFATC2, NFE2L2, NGB, NHLH1, NIBAN3, NID2, NIFK, NIP7, NIPSNAP3A, NKAIN2, NKAIN4, NKAPL, NKX2-1, NKX2-5, NKX3-1, NKX6-2, NLGN3, NLRC3, NLRP1, NLRP11, NMB, NME4, NME5, NMRK2, NNMT, NODAL, NOP10, NOX4, NOX5, NPHP1, NPHS2, NPL, NPM1, NPPA, NPPB, NPR3, NPTX1, NPY, NR0B1, NR0B2, NR1H4, NR1I2, NR1I3, NR5A1, NR5A2, NREP, NRG3, NRGN, NRIP3, NRK, NRSN1, NSD2, NSUN3, NTSR2, NUDT10, NUDT11, NUF2, NUP155, NUP35, NUTM1, NWD1, NXF2, NXF3, NXPH1, OAF, OAZ3, ODAD2, ODAM, OGDHL, OIT3, OLAH, OLFM1, OLFML2A, OLIG1, OLIG2, OMD, OOSP2, OPALIN, OPCML, OPLAH, OR4N4, OR51B5, OR51E1, OR51E2, ORM1, ORM2, OSCP1, OTOF, OTP, OVOL1, OXR1, P2RX6, P2RY8, PABIR3, PACRG, PAEP, PAFAH2, PAG1, PAGE4, PAH, PAK5, PALB2, PANK1, PAPLN, PAPOLB, PAQR6, PARPBP, PARVB, PASK, PATE1, PAX2, PAX5, PAX8, PBK, PBLD, PBX4, PCDH8, PCDHB13, PCDHB8, PCED1B, PCK1, PCLAF, PCOLCE, PCP4, PCSK4, PCSK6, PCYOX1L, PDCD10, PDE2A, PDE9A, PDGFD, PDYN, PDZD4, PDZD9, PDZK1, PDZK1IP1, PEX11A, PEX2, PFDN2, PFN4, PGK2, PHETA2, PHF7, PHOX2A, PHYHIP, PI16, PIAS2, PIERCE1, PIH1D2, PIK3AP1, PIK3CA, PIK3CD, PIK3CG, PIK3IP1, PIK3R6, PIM2, PIP, PIPOX, PIWIL1, PKD2L2, PKHD1, PKIA, PKLR, PLA2G12B, PLA2G4F, PLAAT1, PLAAT5, PLAC9, PLBD2, PLCB2, PLCG2, PLCZ1, PLD4, PLD6, PLEK, PLEKHS1, PLG, PLGLB2, PLN, PLP1, PLPPR4, PLSCR2, PLVAP, PM20D2, PMP2, PNLIPRP1, PNMA5, PNOC, PNPLA6, PNPLA7, POC5, POLH, POLM, POLR3B, POLR3G, PON1, PON3, POPDC1, POPDC2, POSTN, POTEG, POU2AF1, POU2F1, POU2F2, POU3F2, POU3F3, POU4F1, PPARGC1A, PPIL6, PPM1E, PPM1J, PPM1K, PPP1R16B, PPP1R17, PPP1R36, PPP1R3C, PPP2R2C, PPP3R2, PRAC1, PRDM15, PRDX3, PRDX6, PREX1, PRKAA2, PRKCB, PRKCE, PRKCG, PRKD2, PRKRIP1, PRM1, PRM2, PRMT2IP, PRND, PROC, PROCA1, PRODH2, PROZ, PRR30, PRRX1, PRSS21, PRSS50, PSCA, PSD2, PSD4, PSEN2, PSENEN, PSMA4, PSMA8, PSMB9, PTCH2, PTGDR, PTGER1, PTGER2, PTGER3, PTGER4, PTGFR, PTGS2, PTK2B, PTPN5, PTPN6, PTPN7, PTPRB, PTPRC, PTPRCAP, PTPRZ1, PTX3, PVALB, PWWP3B, PYHIN1, PZP, QSOX1, RAB26, RAB30, RAB37, RAC2, RAD51AP1, RAD9B, RAG1, RAG2, RASA1, RASAL1, RASGEF1B, RASGRP1, RASGRP2, RASGRP3, RASGRP4, RASL10A, RASSF2, RASSF5, RASSF6, RAVER2, RBBP5, RBKS, RBM11, RBM24, RBM34, RBM43, RBM46, RBM7, RBMXL2, RBP4, RBP5, RCSD1, RDH11, RDH16, REG3G, REL, REN, RFC4, RFPL1, RFTN1, RFTN2, RFX2, RFX4, RFXAP, RGN, RGS1, RGS13, RGS18, RGS22, RGS6, RGS8, RHAG, RHBDD1, RHCE, RHD, RHOB, RHOH, RHOJ, RHOXF2, RIDA, RIMKLA, RIN3, RIPOR2, RIPOR3, RIT2, RLN1, RMI1, RMI2, RNASE11, RNASE4, RNASET2, RNF138, RNF152, RNF186, RNF213, RNF31, RNFT1, ROBO4, ROPN1, ROPN1B, ROPN1L, RPH3A, RPL10L, RPL36AL, RPL38, RPL39, RPS27, RPS29, RPS6KA1, RPS9, RRP1B, RSL24D1, RSPH14, RSPO3, RTN1, RUBCNL, RUNDC3A, RUNX1T1, RUNX3, RYR2, S100A3, S100A4, S100A8, S100A9, S1PR4, S1PR5, SAA1, SAA2, SAA4, SACK1A, SALL1, SAMD1, SAMD13, SAMSN1, SASH3, SATB1, SAXO1, SAXO4, SAXO6, SBF1, SCGB1A1, SCGB3A1, SCGB3A2, SCIMP, SCML2, SCML4, SCN2B, SCNN1G, SCP2, SCPEP1, SCRG1, SCTR, SCUBE2, SDHD, SDS, SEC14L3, SEC16B, SEL1L3, SELENOP, SELL, SELPLG, SEMA3F, SEMA7A, SEMG1, SEMG2, SENP8, SEPTIN1, SEPTIN12, SEPTIN5, SEPTIN6, SERPINA1, SERPINA10, SERPINA4, SERPINA5, SERPINA6, SERPINA7, SERPINA9, SERPINB1, SERPINB4, SERPINB5, SERPINC1, SERPIND1, SERPINF2, SETD9, SETDB2, SFRP1, SFTPB, SFTPC, SFTPD, SGCD, SGCG, SGK2, SGO1, SGO2, SH2B2, SH2D1A, SH2D3C, SH3BP2, SH3GL3, SH3TC2, SHCBP1L, SHD, SHE, SHISA2, SHOX2, SIRPB1, SIT1, SIX1, SLA, SLAMF1, SLAMF6, SLC10A1, SLC10A2, SLC10A4, SLC12A1, SLC12A3, SLC13A1, SLC13A2, SLC13A3, SLC13A5, SLC14A1, SLC16A12, SLC16A7, SLC16A9, SLC17A1, SLC17A3, SLC17A7, SLC17A9, SLC18B1, SLC1A1, SLC1A2, SLC22A1, SLC22A16, SLC22A2, SLC22A3, SLC22A6, SLC22A7, SLC22A8, SLC23A1, SLC23A3, SLC24A2, SLC25A18, SLC25A31, SLC25A47, SLC25A48, SLC26A7, SLC26A8, SLC27A2, SLC27A5, SLC27A6, SLC28A1, SLC2A12, SLC2A14, SLC2A2, SLC2A3, SLC2A5, SLC2A9, SLC30A2, SLC30A3, SLC30A4, SLC34A1, SLC35D3, SLC35G1, SLC36A2, SLC38A4, SLC39A12, SLC39A2, SLC3A1, SLC45A3, SLC46A3, SLC47A2, SLC4A1, SLC4A4, SLC4A9, SLC51A, SLC51B, SLC5A11, SLC5A12, SLC5A2, SLC5A8, SLC6A1, SLC6A11, SLC6A13, SLC6A16, SLC6A19, SLC6A3, SLC7A13, SLC7A9, SLC8A1, SLC9A7, SLC9B1, SLC9C2, SLCO1B1, SLCO1B3, SLCO1C1, SLCO4C1, SLCO6A1, SLFNL1, SLIT1, SLITRK1, SLITRK2, SLITRK3, SLN, SMAD7, SMARCAL1, SMC1B, SMCP, SMPX, SMTNL2, SMYD1, SNAP25, SNCA, SNRNP48, SNTG1, SNTG2, SNX16, SNX20, SOCS1, SOFU1, SOHLH2, SORBS2, SORCS3, SOX1, SOX3, SOX30, SOX4, SOX8, SP110, SP140, SP8, SPA17, SPACA4, SPACA7, SPACDR, SPAG17, SPAG6, SPAG8, SPANXA1, SPANXA2, SPATA12, SPATA16, SPATA17, SPATA18, SPATA19, SPATA22, SPATA3, SPATA31G1, SPATA4, SPATA46, SPATA9, SPATC1, SPATS1, SPDYA, SPEM2, SPESP1, SPHKAP, SPI1, SPIB, SPINK2, SPINK5, SPMIP4, SPMIP5, SPMIP6, SPMIP8, SPMIP9, SPP1, SPP2, SPRED2, SPRR4, SPSB4, SPTA1, SPTB, SPTLC1, SPTSSA, SPX, SPZ1, SRARP, SRD5A2, SRP9, SRPX, SSB, SSH3, SSX1, ST6GAL1, ST6GAL2, ST8SIA2, STAB1, STAG3, STAP1, STAT3, STC1, STEAP1, STING1, STK17B, STK31, STK32B, STK33, STMN2, STMN4, STPG1, STPG3, STUM, STX11, STX1B, SULT1C2, SULT1E1, SULT2A1, SULT2B1, SULT4A1, SUN3, SUSD3, SUZ12, SVBP, SVOP, SWT1, SYCP1, SYCP3, SYK, SYN1, SYN2, SYNGR4, SYNPO2L, SYNPR, TADA1, TAF7L, TAFA1, TAFA5, TAGAP, TAT, TATDN1, TBC1D1, TBC1D10C, TBPL1, TBR1, TBX1, TBX15, TBX5, TBXT, TCF3, TCIRG1, TCL1A, TCL1B, TCP10L, TCP11, TDO2, TDRD10, TDRD5, TDRD6, TEC, TECRL, TEKT1, TEKT3, TEKT5, TERT, TESMIN, TEX101, TEX14, TEX26, TEX35, TEX44, TEX55, TF, TFCP2L1, TFEB, TFEC, TFF3, TFR2, TGFBI, TGM4, THEMIS2, TIFA, TIMD4, TIMM17A, TIMM8A, TINAG, TIPE1, TKTL1, TKTL2, TLN1, TLR10, TLR6, TLR9, TM4SF18, TM4SF4, TM4SF5, TMA7, TMC6, TMC8, TMCO2, TMCO5A, TMED8, TMEFF2, TMEM116, TMEM126A, TMEM131L, TMEM135, TMEM139, TMEM156, TMEM163, TMEM174, TMEM207, TMEM217, TMEM220, TMEM31, TMEM52B, TMEM59L, TMEM61, TMEM67, TMEM71, TMIGD3, TMPRSS2, TMPRSS5, TMPRSS6, TMSB15A, TNFRSF10D, TNFRSF17, TNFRSF1B, TNFSF8, TNKS2, TNNC1, TNNI3, TNNT2, TNP1, TNR, TNRC6C, TOB1, TP53TG3, TP63, TPD52L3, TPH1, TPM1, TPMT, TPP2, TPPP2, TPTE, TRAF3IP3, TRAM1L1, TRAPPC12, TRAPPC2, TRAPPC6B, TREH, TREML2, TRH, TRIM10, TRIM22, TRIM36, TRIM46, TRIM55, TRIM59, TRIM6, TRIM6-TRIM34, TRIM61, TRIM69, TRPM6, TRPM8, TSACC, TSBP1, TSC22D1, TSC22D2, TSGA10, TSNAXIP1, TSPAN9, TSPYL6, TSSK1B, TSSK2, TSSK4, TSSK6, TTC21A, TTC23L, TTC27, TTC29, TTC7A, TTC8, TTC9B, TTK, TTLL10, TTLL2, TTLL6, TTLL9, TTN, TTYH1, TUB, TUBA3C, TUBA3D, TUBA3E, TUBB2B, TUBB4A, TWIST2, TXLNB, TXNDC2, TYSND1, UBA7, UBE2J1, UBE2U, UBE2V2, UBQLN3, UCP2, UGT1A1, UGT1A10, UGT1A3, UGT1A4, UGT1A5, UGT1A6, UGT1A7, UGT1A8, UGT1A9, UGT2A3, UGT2B10, UGT2B4, UGT2B7, UGT3A1, UMOD, UNC5CL, UNC79, UPB1, UPK3A, UPP2, UROC1, USP2, USP44, USP6, VAMP5, VASH2, VASP, VCAM1, VCY, VCY1B, VEPH1, VIL1, VIRMA, VLDLR, VNN1, VNN2, VPREB3, VPS18, VRK1, VSIG1, VSTM2A, VTN, VWA3B, VWF, VXN, WAS, WASF2, WDR49, WDR62, WDR72, WFDC8, WIPF1, WNK3, WNT5B, WNT6, WNT9A, XCL2, XIRP1, XIRP2, XKR7, XKRX, XPNPEP2, XRCC4, YBEY, YBX2, ZAP70, ZBBX, ZBED2, ZBTB16, ZBTB32, ZC2HC1C, ZC3H11D, ZCCHC12, ZCCHC3, ZCWPW1, ZDHHC22, ZFAND4, ZFPM1, ZFY, ZG16B, ZMYM1, ZMYND10, ZMYND12, ZMYND15, ZNF100, ZNF165, ZNF185, ZNF280B, ZNF286A, ZNF318, ZNF35, ZNF365, ZNF385A, ZNF426, ZNF467, ZNF517, ZNF540, ZNF552, ZNF563, ZNF564, ZNF57, ZNF575, ZNF585A, ZNF613, ZNF683, ZNF709, ZNF761, ZNF766, ZNF81, ZNF85, ZNG1A, ZNG1B, ZNRF4, ZPBP, ZPBP2, ZRSR2, ZSCAN16, ZWILCH, ZXDB
Column: peerj-07-6970-s002.xlsx-Tissues-marker

Paper: PMC6542349
